Gene lists read by software from the paper's tables and supplementary files (Rummagene). Names were converted to human gene symbols, whatever the organism studied; row order is not kept.

Genes (2093): GK, CDKN2B, APOA4, PTGS1, DOLK, BAAT, AKR1A1, MAN2A1, HJV, AOX1, RARS1, FAAH, COX4I1, TFRC, FFAR2, ITIH4, ATRX, GLIS3, LRPPRC, GLS, RORA, ELN, B4GALT4, ST3GAL4, HSPA8, SLC25A37, NDUFB9, SLC11A2, PPP2R1B, PABPC1, CTSK, ACACA, CBS, ST8SIA2, MAOA, U2AF1, CD4, APOM, MGAT1, PIEZO1, PRDM16, HSD11B2, SLC5A10, ALDH9A1, PSEN2, AGPAT2, CYBA, G6PC1, GLB1, GALNT2, ALPP, GP2, NDUFAF1, CEBPB, HNF4A, ENTPD1, HPRT1, ADPGK, FGF23, CLOCK, MCCC1, BCR, ACE, ARSK, HAS2, RUNX2, IYD, TNFRSF1B, F10, DGAT2, MTHFD2, CYP1A1, LIPT2, HMGCS1, HBG2, PNPLA3, INVS, IL15, GABRD, NOTCH3, HAMP, CGB5, MYH9, LGALS8, GAL3ST1, SCAP, LMAN2, GNPTG, TIMMDC1, FN1, BMP6, APOC4, XDH, KCNJ2, PYGL, STAT3, TOP1, ALDH6A1, FCN3, MAPK14, ABCB11, COG5, SLC1A5, KLRK1, GSS, CD8A, TYR, ALG2, SERPING1, NHLRC1, PSMB9, ALPG, CYP1A2, ADPRH, ALG11, PRDX5, VTN, FLNA, COX14, GOLGB1, AGTR2, ASPA, GLB1L, GH1, ALDH1B1, BDH2, MT-CO3, CXCL8, CLCN5, IARS2, ATP6V1A, GGT1, PEX3, UGT2B7, PEX6, SPTB, CES1, CASP10, CFH, TTR, STS, GLB1L2, CYP3A4, TIMP1, GALK1, HPSE, GPI, MANBA, NAGS, ELANE, TPK1, GATM, DDAH2, SULT1A3, DPM3, IL6, VIPAS39, ITLN1, ALG12, HMGA1, SLC51A, KAT5, PRKG1, MPDU1, FTL, FUT1, ACSL3, GHRH, ABCD4, PPARG, CHSY3, IAPP, CETP, HIBCH, HBEGF, SLC30A10, CCKAR, ENHO, PDHA2, PHKA2, CIDEC, SLC6A4, LAMA2, ST6GAL2, ACOX2, FUT9, CPOX, CLEC11A, FCN1, PPP1R3B, SIGLEC5, TCIRG1, ERCC6, GSR, KDR, DDC, NPAS2, ABCG8, CHST7, UGT2B11, HSD17B13, PRDX2, KLK3, LIPI, ACSS1, TMEM70, POMT1, ITPR3, ITGB1, DOLPP1, FOXP3, SAA1, IGFALS, PHGDH, SCT, LALBA, CELA2A, CYP17A1, IFNG, GFM1, PRODH, PYURF, SORT1, SLC34A3, UGCG, GFPT2, SCARB1, SGK1, WWOX, TNFRSF11B, ETFA, NDUFB10, ITGB2, SLC2A1, SDHD, GPC4, NR1H2, FUT4, HPX, COL1A1, SLC7A9, HMGB1, PRKCZ, ATP6AP2, TENT4B, MT-ND3, IL3, ABCA4, GALNT1, PDHB, NR1I2, CD36, SLC5A1, MCFD2, SULT1E1, XYLB, VMA22, AMT, NAGA, NDST1, DGKE, SMCHD1, IRF1, SSR4, SOST, MAG, TRIM63, IDH2, PAX8, LMAN1, ITGAM, GFUS, DVL2, MLYCD, CACNA1A, MPI, UGT1A5, ATF4, BTD, MRC1, APCS, IDUA, B3GALT2, MMAA, MT-ND2, PEX13, GNMT, LRP2, EDNRA, PIKFYVE, COG4, SLC25A1, DNM1L, NPC2, SLC3A2, CYP4B1, FOXA2, ERCC8, ONECUT1, IL1A, CD68, REN, ACLY, ATP6V0A2, ERCC1, BMPR1A, MT-CO1, RPS10, RNASE1, ABCC2, TPH2, CD55, F8, ANO5, PGM3, AMY2A, PTPN22, VCAM1, CYB5A, NOTCH1, SLC40A1, FUT8, FABP3, PIK3CG, UQCRC2, MMP3, MMP1, CLEC10A, DPAGT1, OPRM1, SLC10A1, GCK, SFTPB, PMM1, CDKAL1, HSPA4, HNRNPD, SST, GLB1L3, MMACHC, NFKB1, SGSH, GNE, NOS3, GALM, TCF7L2, UGT2B28, KLF11, AKR1C2, NR3C1, PSAP, FCN2, GPAM, RBKS, FABP12, VCAN, GPX4, DDIT3, BACE1, DRD4, NRAS, PFKFB4, SLC35C1, TSC1, LDHAL6A, MVK, ASAH2, H6PD, SLC35A4, TNF, PRPS1L1, TBK1, PIGY, CDKN1A, ADH1C, UROS, MIF, SLC51B, UCP3, SELENBP1, L1CAM, POLD1, KYNU, LRCH2, TFEB, ABCB6, ACE2, EHMT2, LSS, NUP93, CTH, ABCG1, COLEC12, HPGD, GGH, MTRR, B4GALT3, PLG, SLC2A3, GMDS, DCXR, HGF, PRTN3, ADH1B, CCL5, NLRP3, GALNT3, B4GALT7, KRT8, POMC, ST3GAL2, SLC25A20, NDUFAF8, PIK3CB, CLN5, CLPB, PDE5A, LGALS1, NR1I3, PTGDS, PFKP, SERAC1, M6PR, SPTAN1, OGT, HIF1A, B3GNT5, CD40LG, SLC2A4, PDE3B, HK1, SPG7, ADSL, HADHB, RPL36A-HNRNPH2, PLA2G6, F3, MTTP, ALDH7A1, MUTYH, CD209, DTYMK, SIRT6, SUCLG2, CD46, SLC22A4, MMUT, IDNK, CLEC3B, B4GALNT2, NPR3, CALR, FADS3, NFU1, EEF2KMT, ADGRL1, PLOD1, CLN3, PLIN2, AHCY, PPP1CB, KCNJ11, FUT3, DAO, MAF, CKM, CPS1, PRKN, NDUFS1, LGALS2, UGT8, DGAT1, GAL, NDUFA11, ADAMTS13, PEX5, ACADM, HMMR, ALDH3A2, CERS2, MT-CO2, IL1RN, SLC37A4, BAP1, ALDH3A1, DUOX2, CEBPA, PDHX, AKR7A2, TMPRSS6, RPS20, MAN2C1, KRT19, EXTL3, GYPE, GCLM, THBS1, TPH1, S100A9, IL6ST, HHEX, GM2A, FGFR2, MC2R, DSEL, DPM2, ADRB2, RTF1, DNMT3A, HMGCR, ERN1, EP300, SLC35D1, C1QBP, GBA3, AKR1D1, CYP27B1, HLA-B, ACAD10, HNRNPA2B1, VCP, CFTR, CEACAM7, BRCA2, PCBD1, PGAP2, NCAM1, CYP19A1, COG2, GSK3A, TRPV6, SDHB, SLC5A4, TGFA, HACD3, TJP2, EXTL2, ALDH5A1, GUSB, ACADS, SLC6A2, SLC4A1, COX5A, LHB, PGLS, ECI2, UBA52, TRIB3, MT-ND1, KHK, ELAVL1, TNFSF11, MYD88, IGF2R, HCFC1, CLCN7, HNMT, CHST3, PCCA, PRPS1, FLNC, GSK3B, EZH2, MGAT2, HEXB, IDH3A, GUCY2C, DGKD, IL17A, DLK1, COG1, PLOD2, GK5, CYP2C9, TINF2, SLC1A3, PARP1, MT-ND5, HEXA, MMS19, NME1, SCN8A, LPL, FOXC2, SOX9, GANAB, PEX26, CCR5, TKFC, FGF2, SLC25A2, FBN1, ALDH2, PTEN, ADCYAP1, PYY, WT1, CD34, CRP, BSG, KEAP1, PLA2G5, F9, ASNS, ABCB4, SLC16A1, PTGS2, CD28, GNB1, TNFRSF11A, LACC1, SELE, PFKFB3, GNB3, TFAP2B, CREBBP, ALMS1, MCCC2, CHPT1, SLC19A2, BPGM, TRH, TERT, COMT, MRPL3, SELL, ADRA2A, HMOX1, ADA, GLUD1, ADD1, TNFRSF1A, DHFR, B3GALT6, GPIHBP1, B4GALNT1, NFKBIA, CHST5, GALK2, ATP6V1E1, FCER2, CRYL1, PSTPIP1, HSP90AA1, NIT2, B4GAT1, IKBKG, AMY2B, SPTLC2, ACAT1, GHR, PIGM, CEACAM5, SPA17, COG8, PRKAG1, IL1B, C3, POMT2, TLR2, MGAM2, BMAL1, GLTP, AKR1B10, CTSB, LGALS13, FABP5, PNP, NANS, MGAT5, ABCG5, MCAT, BRAF, NDUFV1, LCAT, GK2, ALG1, SLPI, CPE, CYP7B1, NAGPA, ATP8B1, IGFBP6, SQSTM1, PRG2, HTT, MMADHC, ABO, CHST15, MYBPC3, ABCD1, ASGR2, CEACAM3, CLEC6A, DPYD, HSD17B12, DCAF8, CD14, SLC39A10, SELENOP, PLA2G2A, GC, MMP2, POLG, CD207, CFI, IL4I1, CRYAA, STIM1, NPL, GIPR, CYP2E1, SUCLG1, SLC30A8, EGF, SUMF1, HLA-DRB1, ETFB, KCNB1, PON1, GAD1, MLH1, ACAD9, UGT2B4, MPV17, CASP3, JUN, DPM1, SLC39A14, HGD, MTCH2, LBR, SPTBN1, PSMB4, ST3GAL5, TNNT2, XYLT2, CALM1, CTSE, CIITA, HPD, TWNK, INPPL1, AUH, UMOD, TTC21B, CASK, ADAR, PEX14, ATM, SOCS1, RENBP, RIPK1, SLC26A2, CD40, PIK3R2, PPP1R3A, MPC2, SLC35D2, APPL1, POR, PKM, EIF2AK3, KCNJ1, MTHFD1, CHST13, AGL, CPT1A, NDUFS3, AMACR, GPLD1, CSN1S1, ATXN2, DKC1, DUT, SLC22A5, EIF4EBP1, GLUD2, HLA-DQB1, HNRNPA1, SLC6A14, GYS2, SLCO1B1, SCAPER, FDX2, ELOVL6, NGF, ACSM2A, CHGA, SDHA, CREB1, AGRN, FCSK, ACAT2, NR3C2, ACSF3, GK3, KLRB1, CCN2, CYP21A2, ACOX1, TSPO, FBXL4, CAV1, AGPS, HBB, SRD5A3, ABCB1, ST8SIA1, TGM2, GAMT, DYNC1H1, HNRNPC, A2M, PDGFRB, ESR1, CACNA1S, GRHPR, MRPS28, AIRE, MT-ND6, SFTPD, MTR, LPXN, SLC25A26, CD59, CDKL5, SFTPC, CD33, MAN2B2, CNDP2, PRKCD, SPARC, LPIN2, CASR, UGT1A1, UCP2, HFE, SLC6A19, GNPDA2, NR1H3, LARS1, ADM, PIGV, PPAT, SLC6A8, MAPK1, TACR1, PPARGC1B, BSCL2, UGT2B15, MT-CYB, SCN5A, ANGPTL3, CDA, PRKAG2, NDUFS6, PYCR1, MAN2B1, MB, MMP8, EEF1A1, SOCS3, G6PC2, NTRK2, OSM, NDUFS2, PIK3CD, LGALS4, CAV3, FGFR1, ASAH1, DMBT1, SERPINC1, SCN1A, EPRS1, FAH, ACAN, MME, STK11, FABP2, PNPLA8, SCARB2, KCNH2, NEUROG3, RARA, LPA, PLA2G10, APOA5, PRKCSH, ERCC3, SREBF1, CD38, MFN2, PAPSS1, NPM1, LMNA, RHCE, FUCA2, CDK5, SRD5A2, DMD, DNAJC19, GP1BA, GALNT10, FFAR4, ACADSB, RETSAT, FARSB, CHST2, PPM1K, PNPLA6, GCGR, EIF2S1, REG1A, ALG8, HMGCL, XBP1, IMPDH2, MBL2, SERPINF2, PTPRC, SORD, HNRNPK, CD79A, B3GALNT1, CASP8, SLC35A1, IDE, INPP1, RPE, RBP4, B3GALT4, PGM5, SLC19A3, SRC, VIP, NT5E, GCNT2, TECR, ACO2, NEU1, EGFR, BANF1, DLST, PNKD, AVP, ST6GALNAC6, GPBAR1, PFKFB1, CALM2, IL10, ACP5, PTHLH, TLR4, PRDX1, PIK3R1, ACSM2B, LPIN1, SLC39A4, NEU4, OSBPL2, SIRT1, FKRP, SCP2, GHRL, FOXO3, PPP1R3D, GNPTAB, HOGA1, CYP2R1, CDK1, ICOSLG, COPB1, PNPLA2, ALG6, MEN1, SELPLG, MUC1, FABP1, LRP1, CLEC4A, CDH1, PCSK9, IL6R, VHL, PIK3C3, ACSL1, SLC27A2, TARDBP, PER3, ENPP3, IL4, RYR1, GNRH1, SRD5A1, CDH2, ATP5MK, MTOR, CANX, AKR1B1, PCCB, AOPEP, KRT18, HGSNAT, MDH2, PEX19, RPIA, CLEC4G, CDIPT, PLCG1, AR, PGP, COLEC11, TGFBR1, HRAS, SLC34A2, XK, SLC1A7, PRKAB1, SSR3, MGAT4A, DYNC2LI1, SLC17A5, EFL1, SERPINA12, LIPF, AIFM1, IDH1, AMH, GLO1, PHKG1, SLC27A4, DAG1, SETD2, ENO3, NDUFC2, RXRA, SHC1, NPPA, IL1RAPL2, INPP5E, H2AC18, SPINT2, ENO2, POFUT1, SOAT2, BAX, KCNJ8, CEPT1, ANGPTL8, SEMA4D, DOCK7, ASGR1, CYP3A5, PHKG2, AP1S1, SUOX, SPN, MT-ND4, SLC39A8, HKDC1, CFP, COL7A1, PLA2G1B, INSIG2, SLC2A6, CALCA, TGFB1, MAGT1, MAPK8, FGB, NFE2L2, ABCA1, PRKAR1A, SC5D, BBIP1, NOTCH2, MMAB, GALT, GNAS, GBE1, CYP2B6, GANC, ASL, VMA12, ZPR1, ADIPOR1, PCSK2, ANXA4, CRY2, SERPINA6, CTNS, RFX6, NDUFAF4, OXT, ADH5, AMBP, FBP1, GRP, TBC1D4, PDK1, PEX16, SLC35A3, SCO1, COL2A1, SPINK1, JAZF1, UGT1A9, PPA1, IGFBP2, BCO1, CYP4F2, BCL2, SEC23B, CD69, PGM1, FGFR4, GLCE, VWF, OGA, ERBB2, ATP7A, GCH1, CSTB, TSHB, DHODH, TREX1, ATP5F1D, MAPK3, BMP15, NUP62, IRX3, ALDOC, NDUFC2-KCTD14, G6PC3, F2, B3GNT2, TRAF6, TMEM165, GSTP1, COG6, HSP90B1, LYN, GLUL, TUFM, PGAM1, PRKAG3, SDC3, TPO, NAGLU, ALDH4A1, LCT, SLC19A1, GPT2, ST3GAL6, IL7, HBA1, KCNQ1, OGDH, PDHA1, PMM2, COQ8A, PLA2G7, ATP6AP1, GPD1L, FARSA, TRMU, MGAM, MBP, HTR1A, CNR1, DCK, ATAD3A, MLEC, PIK3CA, TPP1, HADH, INSR, TTPA, AMN, NEU2, HSD17B10, TMEM126B, NDUFV2, ACHE, APOC3, FSHR, ANXA5, PIP4P1, ALG9, PTS, DCDC2, KNG1, RPS6KB1, NHLRC2, DNMT1, COLEC10, TRMT10A, AGTR1, SAMHD1, ITPA, SLC3A1, A4GALT, UGT1A6, NAXD, FABP4, MACROH2A1, ATP1A2, PTPN2, SHPK, WRN, CCK, CHD9, PRKAB2, MDH1, KCNE3, CSGALNACT1, SNCA, ENPP1, CHSY1, DPP4, APEX1, SLC34A1, MSTN, SLC5A2, AGXT, MAT1A, DDOST, PRKCA, GNPDA1, TXNRD2, C4B, HCRT, FECH, TRIM28, STT3A, CFB, IRF4, GPT, CBL, NEUROD1, PRNP, PLIN1, PEX11B, PEX12, FGA, AFP, CLC, NRF1, B4GALT1, CCND1, PDK3, MGP, LONP1, NPC1L1, POMGNT2, NUP160, CHI3L1, SERPINA3, AHSG, PAPPA, CLEC4M, SDC1, IGFBP5, REG3G, SLC25A15, LTF, GLDC, PASK, LGALS9, PET100, IDO1, PMPCA, PRPS2, FGF21, COA8, CPT2, H4C16, KMT5B, LGALS3, PCK1, LMNB2, ERCC5, AMPD3, TXN, HYOU1, ANGPTL4, CHST9, PDX1, CLEC4E, PRKACG, DNMT3B, HYAL3, GSTT1, PEX2, AGER, TNR, ESR2, PIK3C2A, PDK2, BCKDHB, KCNMA1, IGF2BP2, EPM2A, FGF19, CTBP1, APOD, FADS2, TRPV5, CLEC4C, ITGA2, ALPI, CDK2, SDS, LIPG, FH, PTK2B, NR5A2, TUSC3, IL18, YWHAZ, IGF1R, TSC2, FUCA1, CACNA1C, SMAD3, SOD1, GRIN1, PDP1, PGD, CXCR4, IARS1, ALDH1A1, OXCT1, ACACB, GAD2, CSNK1E, RPS3, ARG1, PARK7, KDM4C, DMP1, NUP107, CHST14, PER2, PPP1CC, LGALS12, FLT1, SERPINE1, ABCB7, CASD1, ITGB3, ACP3, COG3, VPS33A, STAR, GBA2, CNR2, IBA57, ADCY10, GFER, TNNI3, IFNA1, NUP205, SLC26A4, PAX4, BHMT, CLN6, CLCN1, YDJC, SFTPA2, HEPH, GPD2, RARB, GALNS, RDH10, SLC25A4, ME1, FBP2, LAMP1, HSD11B1, POMGNT1, AFG3L2, MORC2, SNX10, ENG, LGALS7B, ARSH, MAPK10, GAA, GCNT4, SULT2B1, ANKH, GPX3, G6PD, GYS1, RET, LIPC, GHSR, SLC35A2, CRY1, P2RX7, D2HGDH, ACSS2, MRPL44, ATXN3, ENOSF1, LTA, HEXD, CSNK2A1, ST3GAL3, TRPV4, FOLR1, OPA1, TDO2, ACSL5, NDUFAF2, FUT6, CUX2, HLCS, CSF3, REG3A, ABCC6, SERPINB3, FOXRED1, B4GALT5, ST3GAL1, NTS, CHST12, HYAL1, SCN2A, CHKA, NOS1, TBXAS1, HSD17B1, MBTPS1, HDAC1, PEX1, DLD, B4GALT2, SPP1, PLPBP, PKD1, RAG1, SLC25A13, SLC25A11, MGAT4B, SPTLC1, LMAN1L, NR1H4, VKORC1L1, OCRL, SEC13, SF3B1, KHDRBS1, RBM8A, NKX2-1, MRPS22, KL, SFTPA1, RHD, FCGR3A, INSIG1, APOA1, LDHB, CLEC4D, TFR2, HSPD1, IL2RA, PPP1CA, PTH, F5, PIGQ, MAP2K1, ENO1, CHST1, LBP, UGDH, SLC10A2, H4C1, CHIT1, DSE, BLOC1S1, ACTA1, C9orf72, SERPINA7, CHDH, TF, NPC1, PPARGC1A, AMY1A, APOH, GMPPA, ACTB, DNAH8, SLC6A3, HTR2A, DPEP1, MUC2, UGT1A4, TH, GBA1, HS2ST1, OXA1L, GALNT4, HSD17B3, IGFBP3, ACVRL1, ECHS1, SLC25A12, ALG3, CEP290, NAMPT, PFKL, PDXK, PKLR, GAST, YARS2, LAMP2, SUCLA2, TTN, PSPH, PGK1, PPIG, UGT2A2, SMAD4, GLA, KRAS, F7, CD52, PCSK1, CNDP1, SMPD1, BMP1, PPT1, GPCPD1, SIK1, TIGAR, ATP5F1B, SP1, ARSB, SLC27A3, APOB, SOD2, AGK, ALG13, GLRX5, OSBP, DSG1, CAT, TRIB1, SLC7A7, TFAP2A, SERPINA1, BCAN, CLU, PALB2, ADK, ADIPOQ, CYP51A1, TYMP, S100A6, GAL3ST3, MRE11, SLC9A3, EMD, HLA-DQA1, HSD3B7, PDGFB, CD79B, CBLIF, GCKR, IGF1, SCN4A, COG7, PGM2, IL13, CPQ, ATP7B, B3GAT2, OPLAH, GFPT1, SLC11A1, VDR, MCHR1, CS, CYP2D6, LDLRAP1, GAPDHS, SLC52A3, TFPI, SCD, ARG2, UGT2B10, LIAS, TKT, MLXIPL, NDUFS7, KIT, ARSA, SPTA1, SDHC, EEF2, LEPR, IL1R1, EPHX1, IRS2, PGM2L1, PTH1R, GALNT7, LMF1, MAN1B1, MASP1, GNS, MYO5B, DIO2, PEX10, NUBPL, SLC12A3, LDHA, GOSR1, B3GALT1, CYB5R3, NARS1, MPC1, DHDDS, NAT2, SLC12A1, AKT1, BDNF, MC3R, GSTM1, CYP7A1, COX10, TRMT10C, CCL2, ETFDH, TNXB, POMK, MUC16, IL5, UQCRB, PSEN1, FNDC5, PNLIP, FTCD, FXN, PLTP, MSRA, NDUFB11, GGCX, SESN2, OLR1, FKTN, PLCB4, ANGPT2, LACTB, ADIPOR2, PDK4, ALDH18A1, B3GLCT, GCG, UGP2, ICAM1, CFHR4, MTNR1B, CHST6, FUT7, NDUFAF5, CSF2, IMMT, HPR, CNP, GART, RAF1, GAPDH, OPA3, NEU3, APLN, NR1D1, ACADVL, IFNB1, GARS1, MSH6, FDFT1, TXNIP, CEMIP, HLA-A, TALDO1, CAPN10, GATA6, IGFBP4, NUS1, TRPM6, ASS1, FAM3A, FASLG, PFKFB2, SLC2A5, CTPS1, RUNX1, TP53, PGR, MASP2, ANPEP, GCDH, SHBG, CDKN3, GLP1R, AQP7, SLC26A1, KCNJ18, DERA, SAR1B, GSTM3, ASMT, CCR6, PTPN1, FOS, HK2, NR1D2, AGRP, DGKB, ZP3, ERCC2, MICOS13, UGT2B17, CRAT, PRL, VAC14, NOS2, TCN1, SFXN1, HYAL2, CD22, DCN, SLC20A2, BCHE, STAT1, PCK2, GPD1, SLC7A5, MAOB, STBD1, GLYCTK, PPOX, CAPN3, SLC25A19, VPS33B, XYLT1, FUT2, MPO, SLC25A5, FTO, PON2, CYCS, IL33, MOGS, CUBN, B4GALT6, PGAM2, ERCC4, TYMS, GOT1, AP4E1, DLAT, SIGLEC1, ST8SIA6, HSD17B4, COX15, UBC, HBA2, TRPM7, TREH, CES2, CGA, MGAT3, FUT5, NQO1, GNA11, ACADL, PRKACA, SI, NDUFAF3, TAFAZZIN, ADRB3, CDKN1C, GMPPB, GOT2, SLC6A9, UCP1, AKT2, BGLAP, SLC52A1, CDKN2A, MTX2, SLC28A1, BTK, HTR2C, COX16, APOA2, GDF15, PPARD, SOD3, ALDOB, CD44, MAPT, TSFM, RMND1, LGALSL, HSPA5, MTHFD1L, PAPSS2, TOP3A, GIP, MT-ATP6, ESRRB, RARRES2, ALG14, P4HB, RFT1, C4A, CHST10, GFAP, PSAT1, NDUFA1, MAP3K5, RRM2B, CACNA1F, LRP5, STUB1, ABHD5, BDH1, PSG2, BRCA1, IDS, SLC2A2, PFKM, SLC4A4, GYPA, TSHR, MECP2, PTPN11, MLX, GALE, OTC, CSF1, IGF2, NGLY1, CALM3, HDAC3, TBX1, HSPA1A, IPMK, CLEC7A, IL2RB, RPS27A, TET2, ODC1, LMBRD1, GATA1, CTSD, DSP, PPP2R1A, THRSP, SLC25A10, LEP, FMR1, UROD, SAT1, PPARA, HSPG2, VLDLR, RPL11, MRC2, LEMD3, CYP2C19, PEPD, PLAT, ATP4A, CHST8, FADS1, TIMM8A, IVD, FFAR1, SREBF2, GCLC, NDUFB3, TFAM, FKBP5, TGFBR2, PC, NOD2, CD19, MET, F2R, CRH, XIAP, TNFRSF13B, NPY, AHR, LIPT1, NAGK, BCS1L, UBB, PHKB, USF1, CACNA1D, F12, CTLA4, CAD, HTR3A, ST6GAL1, GALC, B3GALNT2, RANBP2, GYG2, LMNB1, KCNJ5, LOX, B3GAT1, RECK, DEF6, BMP2, SATB2, LIPA, AOC3, APOC2, CGB3, TG, GNPAT, ABCD3, SLC52A2, NUP133, ATOX1, COL1A2, LGALS7, PIGA, HP, HNF1B, OAT, CSNK2B, CST3, PRKAA2, JAK2, TP63, COX6A2, RPEL1, SYK, VEGFA, CEL, BCAT2, STT3B, LRP8, RAB7A, HK3, BTBD10, SLC27A1, B3GAT3, DGUOK, FAM3B, B2M, HMGCS2, CHST4, DHPS, CLEC12A, PKD2, PRKAA1, NDUFS8, BCKDHA, SELP, NDUFS4, AGA, TPI1, DKK1, SMARCA4, MCOLN1, TAT, APOC1, MMP14, CMA1, CASP9, LDLR, CTNNB1, CD274, POFUT2, EPO, VIM, RETN, INS, HMBS, RHOA, CPT1B, GFM2, KARS1, AGT, MARS1, PAH, GYG1, CREB3L3, PMVK, IL2, FOLH1, L2HGDH, WFS1, FASN, UBA1, PKHD1, SCO2, PHKA1, MTHFR, PRKCB, GMPS, ALPL, CA2, NPPB, MAN2A2, PPP2CA, SIRT3, SLC26A3, APP, PYGB, ADORA2A, ENPP2, LIPE, TXNRD1, UMPS, ABHD12, MSH2, FAS, CHST11, TRIM32, STX1A, CAVIN1, MC4R, LCN2, FGGY, SURF1, PDSS2, ABCC8, YWHAB, CYP8B1, PAX5, BOLA3, APC, ACP1, POLG2, KRT7, ABCC5, IKBKB, QDPR, ALOX12, TRAPPC11, DBH, GPC3, CP, THBD, HNF1A, SLC25A17, GPX1, CTSG, FOXO1, DECR1, ALDOA, PPP1R3C, MUC5AC, MT-ATP8, CHIA, RELA, DRD2, PRKACB, AXIN1, SLC9A1, ARSG, LIG4, PLOD3, NFS1, PYGM, EDN1, PLIN3, CTSA, NDUFA6, APOE, HADHA, MYC, IRS1, ALB, RHO, FUOM, MMP9, UGT1A8, IGFBP1
Column: JCMM-28-e18065-s003.xlsx-2_228_carbohydrate_metabolism-r-Gene_Symbol

Genes (201): SLC2A6, CHST8, GAMT, TPP1, GALNS, MGP, NPR3, RFT1, PRPS2, IGF1, ASPA, UQCRC2, GPIHBP1, NPC2, CHST1, SLC39A14, SLC4A4, LHB, IL7, BCHE, CYP21A2, CTNNB1, WRN, PGM5, DRD4, NOS2, ABCD1, SERPINE1, TIMP1, LBR, MMAA, FNDC5, TFAP2B, FTCD, AGRN, CHST12, FABP4, GSTM1, ADAMTS13, PDSS2, PAX5, SERPING1, TMEM165, TGFA, HTR2C, HSD3B7, SPP1, ENO2, POFUT2, HSPA1A, B3GALT4, GSR, AVP, CD36, TRPV4, SCT, A4GALT, STX1A, AOC3, CDKN2A, CHST14, ATP6AP1, LCAT, IDE, FUT4, APOE, MSTN, ALG1, HSD17B4, CLEC11A, AQP7, POMC, MAT1A, GK5, OSBP, PCSK2, ANGPTL4, HTT, MMP14, IDUA, PALB2, KCNB1, APOD, ACADVL, DLAT, STAT3, ADIPOR1, GFPT1, KL, SLC22A5, GAA, COG2, NOTCH3, HEXB, ALG14, PMM2, RAB7A, CTSD, ADCYAP1, ALPP, IL13, TNFRSF11A, CHST13, PKHD1, MOGS, LAMA2, GYG2, HDAC3, HSPA8, SPA17, HMGCR, PGM2, TTR, ABCD3, FCER2, CRY2, DHFR, CACNA1D, GPX3, VMA22, PLA2G5, GABRD, ALDH1A1, SERAC1, ACAT2, NFKB1, PPARGC1B, GLB1, CLU, SLC2A3, GLA, RARA, CHST3, PMVK, TERT, VIPAS39, CHSY3, CLEC4A, ERCC4, BRCA1, SPINK1, PFKFB1, ITLN1, ASAH1, CUX2, GOT2, CANX, SUCLG2, MPC1, COX10, AGTR1, PTH1R, GLCE, PPARGC1A, NGLY1, CEACAM5, GIP, FCN3, PRTN3, CHDH, STT3B, PHKB, GPD1L, NPPB, COX6A2, DDIT3, SMPD1, PLCB4, NAT2, DGKB, BDNF, FLT1, MMP3, SORT1, MAPK1, CPT2, KCNH2, NR1H2, CDIPT, ACADL, ALG6, KCNJ8, GNMT, MAN2C1, SLC39A8, NGF, IGFBP3, CACNA1F, MUC16, ENO3, FDFT1, CDH1, HMMR, DEF6, SLC35D1, GRP, ACOX1, BRCA2, GPI, AMH, NR1D1
Column: JCMM-28-e18065-s002.xlsx-202_prognosis_genes_in_CRC-Column1

Paper: PMC10902307
